Paper: PMC5288160
Source: Rummagene, which extracts columns of genes from supplementary tables. Genes are given as human symbols even where the study used another organism, and not in the table's order.

Column: oncotarget-07-52940.nxml--Marker
Caption: by threshold of expression and continuous variables (frequency in 10% increments) (Tables 3 and **4**)  Correlation between FOXP2 and other markers as continuous variablesPearson correlationCD10BCL6GCET1HIP1RMUM1/IRF4FOXP1BLIMP1HLA-DRA
Genes (7): HLA-DRA BCL6 FOXP1 SERPINA9 PRDM1 HIP1R MME
